Gene lists read by software from the paper's tables and supplementary files (Rummagene). Names were converted to human gene symbols, whatever the organism studied; row order is not kept.

Genes (10): CD33 CD34 CD38 FUT4 ITGA2B ITGB3 KIT MPO NCAM1 PTPRC
Column: CYTO-99-844-s001.docx-1-Unnamed_0
Caption: Padua. Clinical features are detailed in Table 1, data on molecular genetics in Table **S1**  Appendix S1: Supporting information  Click here for additional data file

Genes (11): ANPEP CD33 CD34 CD38 FUT4 ITGA2B ITGB3 KIT MPO NCAM1 PTPRC
Column: CYTO-99-844-s001.docx-2-Unnamed_0
Caption: Padua. Clinical features are detailed in Table 1, data on molecular genetics in Table **S1**  Appendix S1: Supporting information  Click here for additional data file

Paper: PMC8451792
